Paper: PMC3747126
Source: Rummagene, which extracts columns of genes from supplementary tables. Genes are given as human symbols even where the study used another organism, and not in the table's order.

Column: pone.0073480.s002.xls-Immune61-Supplementary_Table_2_List_of_CRP-associated_genes_annotated_to_two_GO_terms_immune_system_process_and_response_to_stimulus
Caption: of “immune system process” and 126 genes annotated to “response to stimulus” (listed in **Table S2**)  List of CRP-associated genes annotated to two GO terms “immune system process” and “response to stimulus. (XLS)  Click here for additional data file
Genes (61): IL1R2, IL2RA, PRF1, ZBTB32, CCL26, GPR65, SLAMF7, CBFA2T3, CARD9, ITGB7, TREM2, CLEC5A, BCL2, TREM1, F12, FASLG, GZMM, CD1D, IGLL1, IL19, PDCD1, AIM2, FYB1, FCGRT, XAF1, TXK, EPHA2, CD7, CD27, RORC, SLA2, ANGPT4, IL21R, SPN, LY9, MPO, SIT1, NLRP3, FCAR, CTSG, CSF3R, VTCN1, CCR7, AQP9, SFTPD, CCL11, FKBP1B, CXCR5, SPI1, EBI3, IRF7, NCF4, MS4A1, IL32, TYROBP, LMO2, CYP27B1, IFNGR2, CASP10, GRB7, FUT7

Column: pone.0073480.s002.xls-Stimulus126-Supplementary_Table_2_List_of_CRP-associated_genes_annotated_to_two_GO_terms_immune_system_process_and_response_to_stimulus
Genes (124): ATP6V1E2, NOL3, GLRX2, FYB1, LMO2, LTC4S, NDUFS2, LY9, FBLN5, P2RY2, S100A8, PDCD1, FAM13A, CXCR5, FGD2, TXK, TM4SF4, CSNK1E, ANGPT4, IL2RA, HIPK3, CYP27B1, FCGRT, MPO, NINJ1, SYDE1, ASF1A, AQP7, AVIL, FERMT3, IL32, PPP1R1B, RALGDS, IFNGR2, CCL26, IL1R2, PLCB2, CASP10, EBI3, CCR7, GNLY, MRGPRF, NFE2, SERPINF1, PRF1, TREM2, F12, SULT1C4, CLEC5A, SLA2, FUT7, RNASE3, SPN, XAF1, MAPK13, SIT1, ACVR1, EPHA2, SLAMF7, F2RL2, TYROBP, POR, AGXT, CARD9, SULT1C2, CD59, ZBTB32, CSF3R, NCF4, SLC67A1, MFAP4, LTBR, SLC75A1, RORC, HP, STAB1, EVL, IFI44L, CD7, IL19, GABRR1, AIM2, TREM1, FKBP1B, NR1I2, CLEC2D, RIMS2, MEST, GRB7, NLRP3, ASGR2, GZMM, GNGT2, CASP6, CD1D, HPGDS, SLC19A1, SFTPD, MS4A1, CCL11, CTSG, TRPM6, APBA2, AQP9, GPR171, ACOT11, FCAR, AQP10, CXCR6, ITGB7, ENTPD1, IGLL1, BCL2, LYZ, GPR65, HPS4, CD27, GP1BA, CDC42EP1, IRF7, GPR21, FASLG, P2RX1, CRHBP

Column: pone.0073480.nxml--Gene
Caption: with at least two sibs to establish the second dataset (referred to here as **Dataset 2**)  Summary of the 30 most significant CRP-associated DNA methylation sitesKLK10LMO2TM4SF4SFTPDFUT7IRF7CCL26TSPAN16KCNE1GPR84HIPK3ARID3AF12CCINNOL3NFE2SEPT9IER2SERPINF1NDUFS2S100PIL19ICAM2CEP1DHODHFAM91A1FYBPARVG
Genes (27): CCIN, NDUFS2, DHODH, F12, S100P, CCL26, TSPAN16, HIPK3, SEPTIN9, IL19, KCNE1, KLK10, ARID3A, NFE2, FYB1, IRF7, PARVG, SFTPD, GPR84, NOL3, FAM91A1, TM4SF4, SERPINF1, ICAM2, IER2, LMO2, FUT7
